Gene lists read by software from the paper's tables and supplementary files (Rummagene). Names were converted to human gene symbols, whatever the organism studied; row order is not kept.

Genes (6): GLB1, H2AX, PNPLA2, RPLP0, SERPINF1, TP53
Column: ijms-23-07745.nxml--Protein
Caption: ng/µL cDNA and 0.5 µM of each the forward and reverse PCR primers (see **Table 1**)  Sequences for qPCR primersRPLP0PEDFPEDF-RH2AXP53P21GLB1

Paper: PMC9316002
